Paper: PMC12394097 (part 4 of 5)
Source: Rummagene, which extracts columns of genes from supplementary tables. Genes are given as human symbols even where the study used another organism, and not in the table's order.

Column: 12672_2025_2630_MOESM1_ESM.xls-table5-Unnamed_56
Genes (87): CAMK2A, PLG, PRPF18, C1QA, FGD1, LDLR, CYP1A2, NF1, ARSA, CDKN1B, DDB2, UGT2B15, PPP2CB, NLRP3, HLA-DQA2, BTK, COXFA4L2, CALM3, PRKCE, FZD2, PXN, SGCB, ITGA10, CACNG2, IBSP, DHRS4L2, CD5, PRKCA, SSX2IP, BCL2L1, ATP6V1B2, NFKB2, TNF, RASGRP1, FAS, PRKCB, COX6A1, TXNRD2, RELA, IRF7, SH2B2, PAPOLB, PAK1, TGFBR1, CDK4, AK5, CCND3, MYH7, PIK3CG, PEX2, SEMA3C, TAP2, PTGDS, MAPK11, ATP5MC1, IRAK2, DLD, MYLK, NTSR2, RPS3, PIK3CB, CCNB1, PIP4K2A, PLCB1, ITGB8, GSK3B, PLK1, BBC3, RAP1B, TGFB1, CCND2, IFNB1, YWHAZ, IL1B, TRAF2, PDGFA, RBX1, ACTN2, GSTK1, TUBAL3, CDH1, ADIPOQ, BMP5, GP6, MAPK12, FABP6, GNPAT

Column: 12672_2025_2630_MOESM1_ESM.xls-table5-Unnamed_57
Genes (83): MAP2K2, CBLB, PLA2G4E, ATP6V1B1, RPS2, LPCAT4, GMPR, APLNR, GNAI3, ARAF, H3-3A, NLRP1, CYP1B1, FGF22, ARHGDIA, LAMB1, KIR2DS4, CACNA2D4, CSF2RA, PPP1R12A, FABP7, EGF, MAG, RAF1, DCP1B, FHIT, PIK3R3, IL1R1, C2, YWHAG, SMAD9, ATP5PB, CDK4, ICAM2, NEDD4L, ITGA8, CYCS, ADCY5, CRKL, ADCY6, ACTN3, CTSD, PIP5K1C, PIK3R1, YWHAH, CX3CL1, CTNNA2, HLA-DQB1, SRC, GNA11, SOS2, PLCE1, CACNG2, CMPK1, CDK6, CDC5L, RAP1B, RAC2, OR7G2, TUBA3E, ADCY1, CSNK2B, DLAT, RDH16, CYP2A6, TANK, PLA2G2D, VTN, GIT1, IRAK1, BMP6, VEGFD, G6PC2, GAB2, MYH6, TH, PXMP2, GNG7, PLA2G12A, PIK3C2A, SGCD, BDNF, PDGFB

Column: 12672_2025_2630_MOESM1_ESM.xls-table5-Unnamed_58
Genes (79): EPO, DAG1, PTPN11, MAP2K3, TRAF1, KRAS, NME5, IL23R, GNG5, CXCL12, BLNK, LEFTY2, PLCB3, ATP5F1E, SIAH1, PLA2G4E, FGF21, ADCY7, YWHAE, IFNA5, CCNB1, SF3B5, PDGFD, PTEN, MYH9, RALBP1, RHOQ, NEDD4L, CYLD, CTSB, TAPBP, NMUR1, PAK3, SKIC8, ALDOB, NFKB1, ATP6V1C1, CAV1, SERPINC1, EGLN1, PDGFB, SGCG, MYO10, PLCB4, CALM3, LAMB4, PPP2CA, CDKN1A, ATP6V1D, ACSL5, CBLC, PLA2G12A, SRC, UQCRH, PDE3A, UGT1A9, PIK3R2, OR7G3, CHRM3, C1R, MRPL13, TGFB3, SLC25A31, ADH6, NLK, POLR3K, IRAK1, VCAN, NAIP, CYCS, SOCS3, CYP2A7, CD55, PIK3CD, CAMK2B, NFATC2, IRS2, PEX26, COX7A2L

Column: 12672_2025_2630_MOESM1_ESM.xls-table5-Unnamed_59
Genes (78): MYH3, FOS, MYL9, ITGA6, CCNE1, PDE7B, HLA-DPA1, SEMA5A, CBL, C1S, PIK3R3, C1QC, SGCA, TBL1Y, CTNNB1, TCF7L1, KRAS, GPAT4, RPL17, ACSL1, COX5A, ANAPC13, GPR83, IL12A, G6PC2, ADCY3, ATP6V1A, SNRNP40, CNOT8, DNTT, CHUK, PRKCA, STEAP3, WASL, ATP6V0C, CD8A, UGT2A1, HLA-F, ARSB, CACNG3, RRM2B, PIK3AP1, PTPN11, OR10A2, TNR, XCL1, TRADD, ADH7, TBXAS1, RDH5, ATP5MC3, VHL, ACTN4, ACAP3, UQCRFS1, MYH8, BIRC2, RASGRP4, LAT, PDGFRA, YWHAH, ADIPOQ, PPP2R1A, IFNA4, PPP1R12A, CASP9, PEX3, CAMK2D, EGF, RALGDS, PRKAG1, SIAH1, YWHAG, PLCG1, CTNNA1, TP53, SMAD7, PRKCB

Column: 12672_2025_2630_MOESM1_ESM.xls-table5-Unnamed_60
Genes (78): NFATC2, CXCL5, UGT2B10, BAD, PRKCA, CHMP5, CHKA, OR10V1, AGRP, CALML5, CD47, PNP, PAK1, PPP2R1B, GABRQ, ALDH1A3, PTTG2, SHC2, SHC3, RPL15, NFASC, PEX6, CDK4, COX10, IL9R, TCIRG1, ACTN1, PLA2G4A, MOS, COX8A, WNT5B, SYK, ROCK2, YES1, C3AR1, CTNNB1, SLC27A6, ARHGDIB, YWHAE, HLA-DPB1, MYH11, CCND1, PIK3R3, MAP3K2, MAPK13, PRKX, H2BC12, CYP1A2, ATP5MC2, PLCG1, LDHA, NFKBIA, LAMA2, CDK5R1, CXCL2, PRPF31, CCNB2, UQCRC2, PPP3CB, CD8B, RAF1, E2F3, ITGA8, PDE5A, HSP90AA1, MYH2, CSF3, ATG5, PIK3CG, TP53, PRKAR1A, PAPOLG, PIP4K2C, ARHGEF11, CAMK2G, IFNA2, PLCB4, DDB1

Column: 12672_2025_2630_MOESM1_ESM.xls-table5-Unnamed_61
Genes (76): ACTN4, PXMP4, ERN1, ICAM1, RIGI, POLD4, ADH6, MAP2K1, VEGFD, ADCY5, ARAF, MYH10, PIK3R3, SGCB, PRKAR2A, PLPP1, COX7C, C3, TNF, MAP2K2, BCL2, PLCB3, KCNMB1, PLG, FGR, HLA-E, ALDH3B1, NFATC1, SNW1, ACTN2, PTEN, UGT2B7, TP53, DCC, DET1, SV2A, HSP90AB1, CLDN10, CCNE1, ARAP2, TAP1, PRKACA, CREB3L3, DNM1L, TGFB2, LTB4R2, CDKN1B, COX8A, PPP3CA, E2F3, CXCL11, PDC, HLA-DQA1, RPL36A, HMGCS2, ADCY8, LAMA2, POLR1B, PLCG2, PRKAG1, GNS, YWHAG, TPM3, IL1B, IPPK, CYCS, MAX, G6PC1, CCND2, PLA2G4E, MPL, TGFB3, CCND1, GJA1, FER, E2F2

Column: 12672_2025_2630_MOESM1_ESM.xls-table5-Unnamed_62
Genes (76): PRKCA, IFNA1, PNPLA4, PIN1, DHX15, DUSP10, CRK, COX7C, MYC, E2F3, BTK, GJA1, E2F2, HLA-DQA2, G6PC1, NRXN1, RPL12, OCLN, ORC3, GNAQ, UGT2A1, KIR2DS3, SMAD6, PRKAR1B, PPT2, CXCL6, YWHAE, HBEGF, EHHADH, PEX10, AR, CLDN8, GNB3, CALML3, C3AR1, MAP2K7, ACTN1, CAMK2A, CALM3, SHISA5, IL1R1, BCL2L1, PLPP2, ALDH3B2, PGR, BAIAP2, PIK3CA, TAB1, CARD11, C1QB, LILRB3, PPID, MYH4, GNAI1, CREB3L4, IQSEC2, CACNG2, UQCRC1, ATP5MC1, PIK3R1, ITGA2, CD44, KCNMA1, PGM1, SPRED2, OR7A10, MYL3, HLA-DRB1, MAP2K1, ADCY9, UPP2, ADCY2, GUCY1A2, RNF7, CDKN1A, DCC

Column: 12672_2025_2630_MOESM1_ESM.xls-table5-Unnamed_63
Genes (71): RPL13, CCR2, BIRC2, ITGB8, CLDN2, ADCY1, WBP11, MAP2K6, IL6, CREB3L3, FGF9, TRAF4, ACTN3, ALDH1A3, CCNA2, PRKACB, GPI, LYPLA2, ADCY5, PIK3R2, SDHD, AGTR1, RAET1G, IRS1, ARHGEF12, GNAS, PAK2, MYH7, CCND3, CALM3, CDC42, GNB2, PIK3R3, UBC, HLA-DQB1, EGF, MAVS, NLK, DNASE2, ASIP, PIK3R5, CTNNA3, DNM1, DAG1, CACNG2, FHIT, MAPK9, PIK3CG, ADCY6, HSPA8, CCNB1, HLA-DPA1, IL2RA, HLA-F, IFNA5, ABCD2, CFD, UQCRHL, PIK3CA, HTR2A, OR13C5, CYP3A43, PIK3CB, TNNT2, E2F2, RHOA, UGT2B4, BMPR2, CTPS2, ATP6V1E1, ATP5PB

Column: 12672_2025_2630_MOESM1_ESM.xls-table5-Unnamed_64
Genes (70): IRAK3, PIK3R1, SDHB, IFNA4, TNXB, PLA2G3, GDF6, HNRNPU, CCL24, UNC5D, RHOA, ACTB, PIK3CB, FGF8, UGT2B17, PEX7, CSF1R, GALR1, CAMK2B, ATP6V1B2, ADCY7, C3, CAMKK1, HLA-C, UGT1A9, ITGA6, PLCB4, ATP5F1A, KITLG, ATP5F1E, PRKACG, CCNG1, OR9G4, LMO7, EREG, TUBA3C, MAPK10, BUB1, ACTN2, CCL25, MYL2, BDKRB2, HLA-DRA, CLDN6, RPL41, PLA2G2C, SORT1, HSP90B1, ALDH3B1, ADCY3, IFNA17, HLA-DPB1, PIK3CA, POLR2J2, UBE2U, MET, PPARG, PTPN1, IFNK, KIR2DL4, MYH6, MARCKS, CACNG3, FGFR2, PTTG2, SOS2, C1QA, PIK3R3, PPP1R17, PIK3CD

Column: 12672_2025_2630_MOESM1_ESM.xls-table5-Unnamed_65
Genes (72): LYN, H2AC11, PRKACA, CCNE1, ITGA6, CSF3, PPP1R12A, PKMYT1, UGT2B15, GNAI2, PIK3CD, FYN, AGTR2, PTPN6, SOS2, CRKL, HLA-DQA1, PRKCG, ADCY5, PTPN11, MYH9, SFN, BACE1, UQCR11, CDA, C1R, IL6R, SRD5A2, PLA2G2C, CTNNBL1, ARAF, PLA2G3, PIK3CB, PRKX, ALDH3B2, SRGAP2, IFNA21, MYL9, SHH, SDHC, FGFR4, ASAH1, HLA-B, CDK6, RPL10, IFNA2, CAMK2D, TGFB1, BCL2, OR10H5, PPARD, UBE2Z, RPS6KB1, ACTN3, HLA-E, PIK3R2, FGF7, DHDH, PPP3CB, ADCY2, LAMA3, NCF1, COX5A, ACSL5, BMPR1A, DHX58, MAP2K1, GNAI3, CAMKK2, PDE1C, AGPAT1, CANX

Column: 12672_2025_2630_MOESM1_ESM.xls-table5-Unnamed_66
Genes (71): PLCG1, BMPR1B, CDK6, IFNA6, GNAQ, CALML3, CREB3L2, LAMA2, PARD6A, RASGRF1, PEX13, PTPN6, PLN, MYH8, UQCRQ, PDCD1, KIR2DS1, RPL39, UBA7, E2F1, CYSLTR1, CLDN5, SEMA6C, PRKCD, FGFR3, HNRNPK, ADCY1, AP4E1, LAMB4, OR4P4, CCNB3, FGF6, ARAP3, PINK1, PLA2G2D, TLR4, PRKACA, CYP3A43, RPS6KB2, ITGA2, CAMK2G, C1QC, GUCY1A2, RAF1, CRKL, TBK1, PIK3CD, GNG4, HLA-DOA, GNAO1, BCL2L1, PRKAB2, ACSL1, MC1R, SSTR5, GSTO2, ACP1, SPDYA, PRKCG, ATP6V1B1, PRKACB, HLA-DQA2, PLCG2, TGFBR2, NT5M, NCK2, LCP2, ATP6V1G3, CALML6, IFNLR1, IRS4

Column: 12672_2025_2630_MOESM1_ESM.xls-table5-Unnamed_67
Genes (69): POLA1, HLA-DQB1, CDC42, RPL11, PAK5, PIK3CD, OR2C1, BCL10, MYH11, PRKACG, GNA14, ITGA1, TAB1, CDK1, APBB1, SOCS2, ACSL3, PLCG2, IFNA7, LAMA2, TRA2A, PRKCB, SHC2, GNAZ, HLA-DOB, BIRC2, SSTR4, STING1, CCDC6, PRKACA, CDK2, ASAP2, ILK, CFI, FGF5, LPCAT2, SCD5, UGT2B10, FGFR1, ASAP3, GNG3, WNT3A, UGT1A9, PTPN1, GALNS, GAB1, PRKAB1, TGFBR1, SDC3, PLD1, DUT, COX7B, VHL, THBS1, HTR2C, CCND1, PRKCG, MYL3, ACVRL1, SHC1, TFDP1, MAPK9, PPP3CA, SEMA6B, PRKCH, PEX12, KIR2DL2, CLDN1, DNAH2

Column: 12672_2025_2630_MOESM1_ESM.xls-table5-Unnamed_68
Genes (72): PTEN, TNNT2, PPP3CB, PLCZ1, ATF4, TGFB2, PRKAR2B, H3C7, PRKCA, NFATC2, RIPK2, NRXN2, ADCYAP1R1, ATP5PF, GNAI1, IFNA1, FGF14, ITGB8, ESPL1, GSTO2, CACNG5, AP4M1, PRKCD, PARD3, ACOX1, APC, SRC, DVL3, PAK3, KIR2DL3, MAPK10, POLR3H, MET, IL4, PDE1B, NCOA4, PRKAA2, EHHADH, IFNA8, MAPK3, ICAM1, CDK2, COX7A1, PRKACB, SERPING1, ACSL4, PLA2G12A, PLA2G2D, FGF3, IFNW1, ZBTB17, SNRNP200, CSF3R, HTR2B, ATP6V1C1, HLA-A, FYN, MITF, RAB11B, ACVR2B, SLC25A6, OR1F1, PDE3A, RPL8, UGT2B7, PLA2G2C, CCNG2, PIK3CG, SHC2, MAPK11, RAPGEF1, UBA1

Column: 12672_2025_2630_MOESM1_ESM.xls-table5-Unnamed_69
Genes (70): UGT2B10, FGF17, COX7A2, CACNG4, GNG10, CDC42, MYL2, RHOA, PSAPL1, UGT2B4, TLR2, AGPAT2, CCND3, PRKCE, MYL3, UBE2NL, SP1, ATP6V0C, CLDN10, HSPA1L, RAB11FIP5, AZI2, PLA2G4F, DVL2, PIAS4, ANAPC10, GRB2, MASP2, CYCS, CAMK4, UCKL1, KRAS, PEX14, CD2, ITGB8, PLCG1, CALM3, TGFB3, FGF4, PLCG2, FOS, ACSL3, TUBB8, PIK3R1, TSHR, CDK1, MYH10, TNF, PLA2G2D, ACVR2A, IL7, SEMA3D, PRKACB, PRKACG, TSC2, PDE2A, KLRC4, MAPK11, IFNA10, MAP2K2, CISH, RPL9, ITGA6, PIK3CG, TP53, PIK3R3, RAC2, HDAC1, OR1D2, PI4KB

Column: 12672_2025_2630_MOESM1_ESM.xls-table5-Unnamed_70
Genes (67): CXCR4, MAP2K2, HSPA1B, PLA2G2D, ACTN2, GNAI2, PRKACG, PLD1, HLA-DRB1, ARPC2, NLRX1, TNNT2, POLR2J3, BCR, OR10A4, PRKAA1, PTPN6, CXCR3, UGT2B7, COX6C, IDUA, UGT2B17, PPP1CC, ACSL4, PIK3R1, NFYC, CASK, TUBA8, IFNA13, CDC42, COX6B2, BAD, FOS, SH3BP2, THBD, INS, RBSN, PIAS4, PRKCQ, TCF7L1, GRIK1, PDE1C, CAMK2A, EPHB4, PPP3CA, NFATC1, CLDN16, ACVR1, CHP1, FGF16, CD37, ESPL1, RPL13A, PLA2G12A, PLA2G2A, CDC26, CSF2RA, CDK4, SORBS1, H4C4, UQCRHL, CALM3, FGF1, ITGA2, SDHA, AGXT, BCL2

Column: 12672_2025_2630_MOESM1_ESM.xls-table5-Unnamed_71
Genes (66): HLA-DRA, PDGFRA, HSP90AA1, CLDN8, ESAM, BMP4, PIK3CA, SLC2A4, ADSS1, PDGFA, FGF10, UGT2B15, RAC1, CALM3, CD2, CSF3R, CALML6, UBE2J1, RBM22, IDS, NECTIN2, WNT16, TSHB, PRDX1, LYN, CAMK2B, INPP5E, COX4I2, PPP1CB, ATP5F1A, IRAK4, IL9, IFNA14, ITGA1, EPHB6, PIK3R2, IRF7, ADCY3, DSP, TTN, PLCG2, MAP2K2, ANAPC11, GNAI3, CLDN23, FGF2, NFATC2, HDAC2, BID, CYBA, MYL2, COX17, ANAPC10, FCGR2C, TRAF6, CHKB, OR5B3, UGT2B4, LAMC3, RPL7A, POLR1A, MAP2K1, PIK3CG, MAPK13, AIRE, GNG11

Column: 12672_2025_2630_MOESM1_ESM.xls-table5-Unnamed_72
Genes (59): TUBA4A, PLA2G12A, PRKCD, ACTB, RPS26, PIK3CB, RAD21, GNGT1, RNF125, FGF11, UGT2B17, NFATC1, PECR, HLA-DRB1, SV2B, CDH1, GRIK2, ADA, ATP6V0C, TGFB1, LYN, PTPN5, TP53, COXFA4L2, SLC25A5, IFNA16, COX7A2L, PISD, FBXO4, CAMK2D, ACTG1, NFYA, CACNA1D, IL7R, H4C12, PDGFRA, TGFB2, DAAM1, SEMA4D, ATP5F1B, MAP2K2, POLR3B, PDGFB, AGAP1, MTOR, CLCF1, E2F5, ACTN4, OR7D2, PIK3CG, DES, MADCAM1, KIT, MAP2K1, PTPRC, HSP90AB1, HSPA2, CD3D, CLDN2

Column: 12672_2025_2630_MOESM1_ESM.xls-table5-Unnamed_73
Genes (59): SDC2, GALC, FGF21, OR56B4, GRIK3, TRAF5, PIK3CG, HLA-DRA, BUB1B, IL4, ITGA6, VAV3, MAPK9, CAMK2D, MAP2K7, MKNK1, COX5A, CHD8, CGN, PLA2G4A, UGT2B15, CTNNA3, IL12RB1, TNC, ADCY2, CX3CL1, BMP2, E2F3, HSPA1A, CD3E, MAPK1, KIR2DS5, IQGAP1, CDC27, FZD3, ENTPD8, DNM3, ADCY3, NFYB, FAS, MACROH2A2, CBLC, TCF7L1, SEMA4B, NCSTN, SLC25A4, IL17B, RPS27, ITGA10, PRKCG, ENTPD4, MAPK3, CAMK2G, PLD2, ACTN3, ACSL1, PIK3R1, COX6B1, ADCY4

Column: 12672_2025_2630_MOESM1_ESM.xls-table5-Unnamed_74
Genes (58): GRIA4, SDC4, ADCY2, RPS25, COL11A1, TRAF3, PAK2, HLA-F, CLDN6, FOXO1, NECTIN1, POLE2, HRAS, IL1R2, ATP5PF, MAP2K3, DFFA, DVL1, CACNG5, GRAP2, CAMK2G, PEX11A, ACVR1C, CXCL12, OCRL, OR13F1, MAPK10, RAC3, E2F2, PIK3CA, RPS6KA2, PAK1, FGF12, H4C6, ANAPC11, PIK3R2, ZMAT2, CASP9, AGAP2, ITPA, MARCKSL1, PIK3R1, TGFB3, ACTN2, PRKCQ, ADCY1, FYN, FRAT1, SOCS2, PCYT1B, ATP5F1C, RAC1, GNPTG, IL12B, CD38, UBE2A, GNGT2, ACTN1

Column: 12672_2025_2630_MOESM1_ESM.xls-table5-Unnamed_75
Genes (54): RPS29, CYCS, CTSB, ACTN3, KIR3DL1, OR13C4, POLR1C, CACNG4, E2F4, FASN, CDC27, PLCB2, CDC42, PLA2G5, TUBA1C, LAMC3, ITGA2, PRKACA, GRB2, PIK3CA, MAPK9, CACYBP, MYL9, XCL1, IL13, PPP1CC, ARFGAP1, ACOX1, GRID1, ITGA8, MYL11, NEU1, IL5, PRPF6, CCR10, ADCY1, PDGFRA, CD3G, H2AZ2, GSN, CBLC, PDE8A, RPS6KA3, SDC1, RCOR1, PIK3CB, RB1, MAPK1, MAGED1, GPAT2, ADCY4, PIK3R2, SEMA4F, TGFB1

Column: 12672_2025_2630_MOESM1_ESM.xls-table5-Unnamed_76
Genes (57): CXCL5, OSMR, RHOA, GRID2, COL11A2, PIK3CB, ITGA1, CUL1, ATP6V1F, OR13C3, CACNA2D3, SP1, TJP1, CDC25B, PRKACB, KIR3DL2, SKP2, CCND2, UQCRHL, ECI2, TYRP1, PIK3R2, CHP1, CDK2, DHX16, POLE4, GAB2, PHKG1, HUWE1, CTNNB1, CRK, MAPK13, FGF13, TRAF2, IL12RB2, CALML6, LCAT, IRF3, CYCS, OCLN, RPLP1, ITGB8, PLA2G12B, UBB, PDE9A, PIK3CG, MAPK11, M6PR, H4C3, ARAP1, TJP2, DFFB, MAPK3, HLA-E, COX8A, CD1B, F11R

Column: 12672_2025_2630_MOESM1_ESM.xls-table5-Unnamed_77
Genes (54): CCNE2, CHP1, RRM1, COX7B2, CYC1, GNAQ, CDC25C, IL10, CASP8, PIK3CA, BMP7, PLA2G12B, PI4KA, HSP90AB1, UBE2B, TGM2, U2AF1, PDE1B, CALR, RBX1, H4C11, OR2T11, VAV3, MAP2K2, CUL1, NOX1, PIK3CD, MAPK10, CRLS1, HMMR, RPS27A, MYL12B, NFATC2, SPHK2, MC1R, XCR1, TTN, MAP2K1, CLDN5, CACNG5, PPP1CC, CXCR4, CROT, WNT4, PVR, CHMP4B, IKBKG, IL11RA, BAD, GUSB, ADCY3, PPP1CB, ANPEP, TUBB1

Column: 12672_2025_2630_MOESM1_ESM.xls-table5-Unnamed_78
Genes (53): PPP1CB, CBLC, PRKAR1A, IL20, CLDN19, ACTG1, CCNB2, PIK3CB, PRKN, SRC, AP3S2, NUDT9, CXCL11, SDC2, CACNA1C, SMAD3, LAT, EPHB1, MYH7, ATP6V0A2, RRM2, RPLP0, LYN, IL12A, BMP8B, CACNG4, CLDN1, PTPRC, WNT10A, CDC34, IFNA17, TGFBR2, TSPO, MAP2K1, PRPF38A, SLC25A6, MAPK8, HLA-DPA1, MAPK13, NFATC1, ACTB, SDHA, HLA-DRB1, CYCS, ACSL3, H4C2, TP53, OR13C8, INS, COX7C, GPD2, MAPK11, CD1C

Column: 12672_2025_2630_MOESM1_ESM.xls-table5-Unnamed_79
Genes (52): PIK3CD, INHBE, PIK3R1, CD1D, SDC4, UQCRB, UBE2D1, PRKACG, ACAP2, PHKG2, ACSL4, S1PR5, GNG2, CRKL, HNRNPC, CDK6, IFNB1, IRF9, CACNA1C, ROCK2, MAPK3, EPHA8, RASGRP2, PDGFA, FASLG, MYH6, E2F3, ITGA6, POLR3D, HLA-DMB, RHOA, CCND3, ZFYVE9, OR2T4, GLA, PLPP3, ITGA10, CASP3, NECTIN2, DCTN1, RPS28, POLD1, RAC2, ARHGEF12, TRAF1, SMAD4, MAP2K1, PPP1CA, SOS1, PRKAG1, CASP7, HLA-DPB1

Column: 12672_2025_2630_MOESM1_ESM.xls-table5-Unnamed_80
Genes (51): UQCRB, BMP5, BAX, VPS25, PIK3CD, MPDZ, LIMK2, CD1E, GDA, PLCB1, MYLK2, MAP2K7, GGA3, MAPK1, CPEB1, ANAPC2, PTEN, RPS24, ATP6V0D1, CDH1, UBA3, DDX5, HRAS, TGFB3, HLA-DQA1, IFNA17, IFNAR1, TCF7, IFNA21, PLA2G2A, COL5A3, ADCY2, NT5C3A, E2F2, CDC25A, ATP1B4, PDGFB, DES, PRKCI, OR52B6, PIK3R2, H4C8, EPHB3, TGFBR1, PLCB2, MC3R, MAPK11, PLEKHO2, GNAS, POLR2B, PRKAR2A

Column: 12672_2025_2630_MOESM1_ESM.xls-table5-Unnamed_81
Genes (48): RPS9, PRKAR1B, GAB1, DPYS, BMP6, RAB22A, ITGA2, MYH7, IFNAR2, CACNA1F, PIAS2, CXCL10, COX6A2, PDGFRA, SLC25A5, POLD2, HLA-DMA, HLA-DRA, TFDP2, PIK3CG, PRKCI, HSP90B1, GYS1, PIK3CA, PDIA3, HRAS, MAD2L2, ATP6V0A2, MC2R, PLCB3, MAPK13, CXCL6, MAP2K2, DNAL1, IFNA6, THBS3, EPHB2, LIMK1, RAP1A, PLCB1, CD1A, MAPK3, MAPK1, UBE2E1, OR3A1, DHX8, MAP2K7, ITGA8

Column: 12672_2025_2630_MOESM1_ESM.xls-table5-Unnamed_82
Genes (48): EFNA4, IKBKG, GABRR2, HLA-DQA2, POLE, IFNA21, CCNB1, MAP2K5, MYH6, NECTIN1, CSNK1A1L, IFNA7, GYS2, ZFYVE16, SYK, PLCB4, PLA2G4A, ANAPC2, POLR2A, OR2AT4, TCF7L2, DPYD, PLCG1, EHD1, ADCY1, FUCA1, PFN3, PIK3CB, TICAM2, IL4, PIK3R3, EXOG, RSL24D1, PRKDC, CLDN15, CALML3, COL6A6, MET, HSPA6, CACNA1S, CCNE1, MAP2K6, COX6A1, UBE2E2, ITGA1, PRKACA, MPL, ACTN4

Column: 12672_2025_2630_MOESM1_ESM.xls-table5-Unnamed_83
Genes (47): NPC2, INPP5D, COXFA4L2, MAP2K3, MAD2L1, CD99, THBS2, THBS3, CCNE2, ACE, CCR9, CACNA1S, ADCY4, CACNG5, CCL27, GRIA3, PLA2G4D, TEC, PDE6B, TNF, IFNA8, SLC25A4, PIK3R1, RAP1B, IL4R, EFNA3, H4C13, HLA-DQB1, PLD1, TYMP, RPS6KA2, PIK3CG, PLCG2, IFNA6, FGF23, RPS23, TGFB3, HRAS, HLA-DOA, UQCRH, IL1B, OR3A2, PRKCB, PRKACB, PRKCG, UBE2D2, DHX38

Column: 12672_2025_2630_MOESM1_ESM.xls-table5-Unnamed_84
Genes (48): CCR2, GSK3B, LEPR, IRAK1, ACTN1, LIMK2, CKS1B, TYROBP, IL5, PSME1, ISY1, RAC2, RALB, GNAQ, INHBE, RYR3, MAPK9, ATP6V0D1, IL6, PPP1CC, CDC20, ANAPC4, PDE7A, RPS8, CACNG4, PLD2, PIK3CD, MECOM, CLDN22, WNT1, TRPV1, SHC2, PLCB3, H2BC11, ADCY4, INHBB, HLA-DOB, UMPS, RAPGEF1, PIK3R3, POLR2D, TNC, UQCRFS1, PIK3R1, GNAL, OR4F15, SDC1, AIFM1

Column: 12672_2025_2630_MOESM1_ESM.xls-table5-Unnamed_85
Genes (48): THBS2, PRPS1, ATP2B2, NTRK1, ITCH, ACTN1, IL5RA, SMAD2, HBEGF, EP300, PRKCA, PIK3R2, HK3, EFNB1, CBLB, FADD, GRB2, CCL25, PRKACA, LIMK1, PRKACG, CCNB3, MAPK1, PRKCH, RPS21, UBE2D3, INHBC, RALA, PSME2, IFNA10, CAV2, PPP1CA, KLK3, XAB2, ENTPD4, PLA2G5, ARHGAP35, RPS6KA3, UQCRC2, PIK3CA, POLR2C, OR4F6, GRIA2, UCK2, CLDN10, IFNA7, THBS1, CD40

Column: 12672_2025_2630_MOESM1_ESM.xls-table5-Unnamed_86
Genes (46): MYL11, POLR1E, PIK3CG, PRKACB, PPP1CB, GNAS, MAPK13, ATP2B3, PIK3R3, DNAL4, IFNA13, OR1C1, FOXO1, CDC42, PLCB4, PXN, RPS6KA1, GRB2, IL6, EFNA5, IFNA8, GSK3B, GRIA1, IFNLR1, MAPK3, CAV1, PIK3R1, SNRPG, MAPK10, PLPP1, DCN, PIK3R2, H4C5, ACTG1, YWHAQ, ITCH, ICAM2, SDHD, SGSH, RPS7, HSP90AB1, CBL, FGF18, UQCRC1, ATF4, POLR3GL

Column: 12672_2025_2630_MOESM1_ESM.xls-table5-Unnamed_87
Genes (45): MYL12B, CHEK2, SDHB, NDUFB3, AP1M2, RPL10L, PAICS, TK1, MAPK7, THBS1, B2M, PIK3R2, ITK, PIK3CB, WIF1, MTNR1A, IFNA14, CXCR3, PIK3CG, YWHAQ, IFNA10, EFNB3, SNRPE, OR4C15, GUCY1B1, HLA-DRB1, PRKACG, ATP2B4, SLC25A31, RAC1, TBK1, INHBA, ICAM3, MAP2K2, PIK3R1, H4C7, PRKCD, UBE2Q1, MAP2K1, GNAI3, MAPK3, WNT7A, CSF3R, SH3GLB2, CAV3

Column: 12672_2025_2630_MOESM1_ESM.xls-table5-Unnamed_88
Genes (43): ITK, NDUFB1, LAT, GNAS, LEPR, ANAPC10, CLDN8, PIK3CA, MAPK3, FGFR2, SNRPF, PTPRF, TUBB6, CD68, NT5C1A, PLPP2, HLA-DRB1, KITLG, NT5E, CDC23, PIP4K2A, CSK, SDHC, CCNE1, GRB2, RAC3, H2BW1, RPL7, HLA-DRA, IFNA13, BIRC2, SOS1, CASP9, F11R, CHP1, OR1A2, COL5A3, PARD6A, PLCG1, RPS6KA4, PRICKLE2, WNT7B, PIK3R2

Column: 12672_2025_2630_MOESM1_ESM.xls-table5-Unnamed_89
Genes (41): PLCB2, CXCL9, TLN1, IFNG, GRB2, PORCN, NDUFB2, CHMP6, MAPK7, PIK3R1, MAP2K1, CLDN2, OR4N4, IFNA16, CCL4L2, COX7B, MTNR1B, ITPR1, RCHY1, PRKCE, ACTB, TK2, PLCG2, HLA-DRA, PIK3CD, EFNB2, MAP2K7, DES, WNT8A, CD63, TUBB, GUCY1A1, TNFRSF19, PLA2G1B, POLR2B, APC, RPL6, SNRPD2, EP300, CTNNA2, H2BC21

Column: 12672_2025_2630_MOESM1_ESM.xls-table5-Unnamed_90
Genes (39): WNT8B, IL2, RASSF5, ACTG2, BAD, CLDN6, IFNA14, PLCZ1, UPP1, PIK3CB, GSK3B, PRKAG3, POLR3A, KIDINS220, GRIN2A, ITPR2, OR56B1, MAP3K2, RASA2, FOXO3, PIK3R2, VTA1, VAV3, SUFU, LEP, ARHGEF12, MAPK1, COX8A, MAPK3, GLB1, NDUFA10, UBE2W, CLDN19, SNRPD3, ROCK2, MYH7, ARPC1A, CXCR4, RHOA

Column: 12672_2025_2630_MOESM1_ESM.xls-table5-Unnamed_91
Genes (38): CTNNB1, CD40LG, AURKA, OR2A1, PIK3CD, COX7A1, PRKG1, ENTPD6, PRKACA, PRKCQ, FRAT2, WNT2, RNF41, MC4R, COL6A2, NDUFAB1, PIAS4, AGTR1, ABLIM2, GRM5, CDKN2A, PDE6H, IL1R2, HRAS, NCF1, GRIN2B, RPTOR, MAPK8IP2, RAC1, CTSF, MYH6, SART1, TUBA3E, LEP, MOS, CLDN5, KIR2DL5A, WWP1

Column: 12672_2025_2630_MOESM1_ESM.xls-table5-Unnamed_92
Genes (36): BCAR1, COX7A2, WNT3, ENTPD5, POLR2A, MT-ND6, SOS1, PPP1R3C, KIT, RO60, ATP6V0E2, COL6A3, CLDN1, MANBA, PPP2CB, IFNA16, CASP8, RASGRF1, PIK3CG, PIK3R3, MAPK8, LAMC3, OR5I1, PPIL2, DNAJC6, ATP2B1, CLDN11, SRGAP1, CDKN1C, SYF2, PLA2G1B, RAC1, TLR3, CLDN15, PRKCG, GABRD

Column: 12672_2025_2630_MOESM1_ESM.xls-table5-Unnamed_93
Genes (36): ITPR1, ICAM1, CLDN7, MAPK9, CDKN1B, ARF6, IL26, MC5R, MAN2B1, TRIM21, PRKCZ, ENTPD3, COX7C, COX6C, PDE6G, NDUFA9, PRKACB, SMC3, SOS1, CDK4, MAP2K5, CRNKL1, TMSB4Y, RAPGEF1, MT-ND6, EFNA2, ELOC, CALM3, COL5A2, CD70, WNT5A, CBLC, TLR4, ASAP1, OR2A12, MAPK1

Column: 12672_2025_2630_MOESM1_ESM.xls-table5-Unnamed_94
Genes (37): CTNNB1, GNB5, GIT1, MYL12B, RASGRF2, TAB1, PTK2B, POLR2D, LYN, MT-ND5, COL6A1, U2SURP, ADORA2A, MAPK10, PPP3CB, GABRE, ENTPD1, PSAP, NDUFA9, H3C4, PPP1R3A, RPS6KA1, NEO1, PLCB1, TNFRSF11B, CLDN22, EGFR, PPP2CA, RASA1, IL19, WNT16, ATP5F1B, UBE3C, CHMP1B, CDKN1A, OR7D4, MAPK1

Column: 12672_2025_2630_MOESM1_ESM.xls-table5-Unnamed_95
Genes (37): PSD2, TRPC1, MT-ND5, PRKACG, LEPR, GABRG1, HLA-C, KIR2DL1, ACTG1, RAMP3, EFNA1, PLCB3, TLR1, PPP2R1A, CTNS, WNT6, NT5C1B, PLCG1, UBE2J1, LAMA1, VAV3, GRIN1, NDUFA7, OR9A4, MSN, WNT3A, CDKN2D, HNRNPA1, FGFR4, DLG1, H3C1, IL10, ITPR2, RPS6KB1, DCK, CLDN4, YWHAQ

Column: 12672_2025_2630_MOESM1_ESM.xls-table5-Unnamed_96
Genes (36): OR5C1, H2BC18, RPS6KB2, ANAPC11, FZD10, IL10RA, MMP14, ITGA9, NDUFA7, PRPF3, PPP3CA, LIPA, CLDN3, SLC25A31, POLR2C, NDUFA8, ARPC1A, CXCR6, RAMP1, GRIN2A, DVL3, CCNA1, PLCG2, RAB13, FOS, PIK3R1, NT5C, HRAS, DPYSL5, PAK1, PLCB4, USP8, HLA-B, GABRG2, MAP2K6, AR

Column: 12672_2025_2630_MOESM1_ESM.xls-table5-Unnamed_97
Genes (37): GABRG3, DNAI2, ACTB, PIK3R2, BAIAP2, PRKCZ, PPP2R1B, TLR2, CHAD, ESAM, MAPK8, H3C8, UQCR11, PIK3CA, RAC2, OR4K14, PLCB2, SEMA3A, HRAS, RELT, CDKN2B, PSD4, CREB3L2, KIR2DS4, AP1S2, AQR, SRC, SOS1, NDUFA8, GNAI3, ELOB, ACTA2, ADCY8, NME7, PLD1, MAPK8IP3, GRIN2B

Column: 12672_2025_2630_MOESM1_ESM.xls-table5-Unnamed_98
Genes (36): PRPF4, WWP1, SAE1, MAP3K6, IRF5, GRM5, CTNNA2, CRK, ANAPC13, HLA-DMB, FZD5, COX6B1, PAK4, UQCR11, AK3, IFT57, UNC5C, IL10RB, CDKN2C, GABRP, LEP, DVL2, PIK3CB, H3C11, TSC1, BCR, IQGAP2, CD48, ADCY9, OR1L6, FSHB, RAMP2, ROCK2, AP1M1, HTRA2, PRDM4

Column: 12672_2025_2630_MOESM1_ESM.xls-table5-Unnamed_99
Genes (35): CACNA1D, RAP1A, LAPTM4B, HLA-C, CXCL12, OR4L1, ITPR1, POLR1H, IL19, UBA2, GRB2, ADCY8, LSM3, MOS, HLA-DMA, H3C6, ADCY6, FZR1, EPOR, RAC3, PAX8, MAPKAPK2, PIK3CD, NCKAP1, NDUFA6, ITGA4, GABRR1, LHB, NRP1, TCF7L1, KIR2DS3, CASP3, PARD6G, PIK3CG, CREB3L4

Column: 12672_2025_2630_MOESM1_ESM.xls-table5-Unnamed_100
Genes (34): LTA, IL11, PIK3R3, PKMYT1, ITGA3, PPP1CC, IFNGR2, PLA2G2C, RHOBTB2, MITF, ADORA2B, NDUFV3, CCR10, HLA-A, RYR1, CXCR4, GSK3B, TJAP1, MAP3K12, PPID, GABRB3, BCL10, IL6, VAV3, H3C3, SMC3, AK7, FZD3, CASP9, NAPSA, MAPK3, OR2M3, SF3B4, BID

Column: 12672_2025_2630_MOESM1_ESM.xls-table5-Unnamed_101
Genes (35): CDK2, SPTAN1, FGFR3, F11R, OR2T12, HEXB, ATP5F1C, PPIH, PPP1CA, ATP6V1E2, PSEN1, RAC1, IL3RA, ITGA2B, RAP1B, ADORA1, ITPR2, IL17A, PIK3R1, H4C1, PLCB1, MAX, IL4, DKK1, ADCY7, ATF4, GNB1, ANAPC13, FZD2, MT-ND4, SDHD, ABI2, HLA-B, LAT, CUL5

Column: 12672_2025_2630_MOESM1_ESM.xls-table5-Unnamed_102
Genes (34): CRKL, KIR2DL4, PRKCI, FYN, ADCY5, IRF7, PPP2R2A, SLU7, IL10, PCNA, ITGA7, PPP1CB, GRIN2C, OR14C36, ADCY9, MT-ND4, NTF4, FGFR1, IL3, GABRB2, PDCD1, MAPK1, AP3S1, CALML6, CASP8, CXXC4, CDC26, ARAF, KEAP1, SDHB, F2, MT-ND4L, IL18, CLDN14

Column: 12672_2025_2630_MOESM1_ESM.xls-table5-Unnamed_103
Genes (33): TNFRSF9, ITGA5, GRIN2D, SEMA5B, OR11H6, PPP3CB, SYVN1, RASA1, IRAK2, DVL1, CYP4A22, GMPS, SUMF1, PIK3CA, BUD31, CLDN19, ADORA2A, CTNNB1, F2R, CXCR2, SDHC, IL5, EP300, MAPK3, XCR1, MT-ND4L, RARB, TTK, ULBP1, MT-ND2, PLCD1, PIK3R2, H3C2

Column: 12672_2025_2630_MOESM1_ESM.xls-table5-Unnamed_104
Genes (31): ADCY10, FGF14, SH3GL3, PRKN, PKMYT1, COX6B2, NPR2, COL5A1, MCOLN1, PTK2B, SSB, PKLR, PPP3CA, FGF9, PRKCB, TFAM, NTF3, HRAS, GABRB1, FOS, OSM, PPP2R2B, CLDN9, ARHGEF6, FOSL1, MT-ND2, PTPRF, KIR2DS1, IL2RG, OR2T34, PHF5A

Column: 12672_2025_2630_MOESM1_ESM.xls-table5-Unnamed_105
Genes (32): IL2RB, CDC42, FPR3, CUL1, RARA, CXCR1, MSN, COL4A6, H3C10, CLDN15, OR2T10, IRAK1, AVPR1A, PPP2R5A, CACNA1C, CDK2, ADCY7, PIK3CG, COX6B2, INSR, RRAS, MT-ND3, POLR3K, ITGA9, SEMA3B, ULBP2, AP1S1, GDF5, SKP2, SRSF10, HAP1, RPS6KA2

Column: 12672_2025_2630_MOESM1_ESM.xls-table5-Unnamed_106
Genes (32): WNT10A, GSK3B, SOS1, RPS6KA3, NOS1, CDC26, RAP1A, FPR2, FGF8, PPA1, PLCB2, POLR1B, HEXA, CLDN11, TSG101, COX7B, PDGFRB, CBLB, PIAS2, SRSF6, CD226, COX4I2, IL15RA, PIK3CB, OR2T8, ITGAL, AVPR1B, H3C15, PRKCA, CCNE2, KIR2DL2, VAV3

Column: 12672_2025_2630_MOESM1_ESM.xls-table5-Unnamed_107
Genes (32): CUL7, PIK3R1, RPS6, KIR2DL3, FGF17, WNT4, IL15, HLA-A, H3C12, CCNB2, SNRPA, COX7A1, PNP, PIK3CD, FGF7, ITGAM, FPR1, SOS2, CACNA1F, PPP2CB, PLCB3, OSM, E2F5, COL2A1, MT-ND1, OR2T3, SEMA3E, MT-ND3, ROCK2, PIK3R3, NPC1, CD99

Column: 12672_2025_2630_MOESM1_ESM.xls-table5-Unnamed_108
Genes (32): COL3A1, FGF16, DPYSL2, CACNA1S, PPP2CA, TNFRSF10A, OR2W3, ADCY8, PIK3R2, CDK4, COX7A2, PLCB4, RRM2B, NCF1, H2BW2, CUL1, ITGAD, SNCA, CLDN22, CBL, SMAD3, FGF6, COX4I2, ERBB4, RAP1B, NPR1, PPP2R5E, ADORA2B, PPP1R3D, CXCL13, SLC17A5, RBM8A

Column: 12672_2025_2630_MOESM1_ESM.xls-table5-Unnamed_109
Genes (32): IRAK3, LIMK2, TNNC2, PDE1A, FBXW7, COX7B2, COX6C, FGF10, FGF5, IL15RA, HTR4, WEE1, IFNG, SCARB2, COL4A1, TCF7, MAD2L2, OR6V1, LTB, NDUFB10, MT-ND1, CNTNAP2, ADRA1D, SRSF7, CTNNA3, CXCL10, ITGAE, HSPA1L, CHP1, PPP2R1A, MAPK1, H2AB1
